Paper: PMC6033928 (part 2 of 5)
Source: Rummagene, which extracts columns of genes from supplementary tables. Genes are given as human symbols even where the study used another organism, and not in the table's order.

Column: 41598_2018_28528_MOESM5_ESM.xlsx-Anti-correlated_Genes_P_0_05-Unnamed_51
Caption: Supplementary Data Set 4
Genes (343): AASDH ABCA1 ABI1 ABI3 ACOX1 ACTR2 ADARB1 ADGRE1 ADPGK AFF1 AGTPBP1 AKAP13 AKAP9 ALCAM AMZ2 ANKFY1 ANKRD12 ANKRD13A ANKRD13C ANKRD40 AOAH AP4E1 API5 APOC1 ARAP1 ARHGAP19 ARMC8 ATG4D ATP8B2 ATRX BABAM1 BABAM2 BCLAF1 BLNK BLTP3A BTBD8 C1QB C1QC CALM3 CAMK1D CAPZA1 CARD8 CASC3 CCNJ CCR5 CD101 CD300LF CD68 CD72 CDK5RAP2 CELF1 CEP192 CEP350 CEP95 CHCHD7 CHD8 CHFR CLEC4C CLN6 CNNM2 CNOT10 CNTLN CRLF3 CRLS1 CSDE1 DBT DCAF17 DCAF7 DCLRE1B DCLRE1C DDHD1 DDX20 DDX3X DDX42 DENND4A DIAPH2 DIDO1 DIXDC1 DNMT1 DRAM2 DSTYK DTX3L DUS1L DYRK1A EAF1 EFEMP1 EIF4G1 EP300 EPS15 EPSTI1 EXOC6 F10 FBL FGFR1OP2 FGR FLVCR2 FOCAD FOXN2 FTSJ3 FUBP1 FYN GANC GBP3 GCC2 GCNT1 GFM2 GGA3 GIMAP4 GIMAP6 GLMN GMIP GNAI3 GNG5 GNL3L GPBAR1 GRB2 GSTM2 GSTM4 GZMH HADHA HCST HLTF HNRNPUL1 HOOK1 HPS5 IFI30 IFNLR1 IL6R IP6K1 ITM2C JAK1 KANK1 KAT7 KCNAB2 KCNJ14 KDM1B KHK KIAA1958 KIF2A KLF11 KLHL7 KLHL9 KMT2C KYAT3 LAP3 LARS1 LRBA LRCH3 LSM14A MAGI3 MAPKAP1 MATR3 MBNL1 MCTP1 MED25 MGA MIB2 MIER1 MIF4GD MIS18BP1 MOB1A MS4A4A MSL2 MTF2 MTHFSD MTIF2 MYH15 MYO9A NBN NCOR1 NEU3 NFIA NFX1 NGLY1 NKIRAS2 NME1-NME2 NSD1 NSD2 NSUN5 NUP214 OSBPL11 PAG1 PAN3 PAPOLG PARG PARP14 PCM1 PDCD4 PDE8B PDS5A PGBD1 PIAS1 PIGK PIKFYVE PILRA PITPNM2 PLEKHB2 PLEKHM1 PNPT1 POLH PON3 PPARG PPP1R21 PPP6R3 PRF1 PRKCZ PRKDC PRPF40A PSMA8 PTBP1 PTDSS1 PTGDR2 PTPRF PUM1 PXMP2 RALGAPB RAPGEF6 RASSF3 RBBP6 RBM15 RBM27 RBM33 RBMXL1 RCC1 RHEBL1 RIF1 RNF13 RNFT1 RPL30 RPL4 RPL8 RPS24 RPTOR RSBN1 RUBCN RUFY2 SAE1 SAP130 SCIMP SEC22C SEC24C SEC31A SEH1L SEMA4G SF3A1 SGPL1 SH3BP5 SIKE1 SIN3A SIRPA SIRPB1 SIRPB2 SLC25A39 SLC35E2B SLC67A1 SLC7A7 SMC2 SNF8 SNX10 SON SP110 SP140 SPECC1L SPG11 SPHK1 SRPK1 SRSF2 SSX2IP STAT1 STK38 STRBP STXBP3 SUMO2 SYDE2 TADA1 TAP2 TBC1D31 TBL1XR1 THAP5 THNSL2 TIMM50 TLE3 TLK2 TMC6 TMEM140 TMEM91 TMX3 TNFSF12-TNFSF13 TNFSF13B TNIK TNK2 TOP2B TOP3B TOPORS TP53BP1 TPSD1 TRAPPC6B TREM2 TREML1 TRIM25 TRIM33 TRRAP TTF2 TYW3 UBA2 UBE3A UBR5 UBXN7 USP18 USP19 USP24 USP33 USP8 UTP18 UTRN VGLL4 VPS13B VPS13C VPS54 VPS8 WASHC4 WDR47 ZBTB11 ZCCHC2 ZDHHC19 ZFYVE16 ZFYVE26 ZKSCAN4 ZNF106 ZNF385A ZNF416 ZNF417 ZNF438 ZNF512 ZNF544 ZNF565 ZNF567 ZNF576 ZNF581 ZNF607 ZNF644 ZNF710 ZYG11B

Column: 41598_2018_28528_MOESM5_ESM.xlsx-Anti-correlated_Genes_P_0_05-Unnamed_56
Caption: Supplementary Data Set 4
Genes (88): ABI1 AGK AKAP8L ARL8B ARPC4 ATOX1 ATP5ME ATP6V0E1 AUH BRK1 C8orf58 CAPZA2 CDC42SE2 CHMP3 COPS6 CTDSPL CYB5R4 DMAP1 DYNLRB1 ECHDC1 EDEM1 EIF1 ELOVL1 EMC3 FAABTP FEZ2 GBA1 GIPC1 GNPDA1 GOLGA4 GPR108 HADHB HINT1 IMMT JMJD8 KCMF1 KMT2E MFSD11 MICOS10 MINK1 MPHOSPH8 MR1 MYO1C NAA38 NAGPA NGLY1 OAZ1 OTUD4 PAFAH1B1 PIGV PLEKHB2 POTEM PRSS36 PTCD3 RARG RCE1 REEP5 RHEB RNF135 RNF149 RNF181 RNF19B RTN4 S100A11 SIL1 SKP1 SLC30A5 SMUG1 SSBP1 SUCLG1 TAGLN2 TGOLN2 TMA7 TMEM127 TMEM43 TNIP2 UBE2B UBE2G1 UBL5 UQCR11 URM1 VAMP8 WASHC3 YWHAH ZDHHC3 ZNF277 ZNF3 ZNFX1

Column: 41598_2018_28528_MOESM5_ESM.xlsx-Anti-correlated_Genes_P_0_05-Unnamed_61; 41598_2018_28528_MOESM5_ESM.xlsx-Anti-correlated_Genes_P_0_05-Unnamed_101
Caption: Supplementary Data Set 4
Genes (211): ABCC2 ABCC5 ABRA AFMID AFTPH ANKMY1 ANKRD49 AP1AR AP1S2 APPL2 ARF1 ARHGAP39 ARL4C ARNT ATF7 ATF7IP ATG16L1 ATG4C ATPSCKMT B4GALNT3 BAK1 BCAP29 BIRC2 BLZF1 C11orf65 C2CD5 CAPS2 CASD1 CASP1 CCDC110 CCDC112 CCDC126 CCT6B CD55 CDK19 CEP43 CEP83 CFLAR CKAP2 CLTRN CNTF CNTRL COMMD5 CPPED1 CSTF3 CUEDC1 DDTL DEK DMKN DPH5 EIF3C EIF4A3 ELFN2 ELOVL7 ELP5 EPB41L2 EPS8 ESR2 EVA1C EXOSC3 FADS1 FAM120A FAM193A FBXL13 FBXO38 FGFR1OP2 FOXJ2 GALNT4 GATB GBP3 GOLM1 GPR155 GPR156 GPR160 GPR162 GPR83 GPT2 H2BC18 H2BC21 HNMT IFRD1 IK INTS9 IPO5 KCTD19 KIAA0513 KLC2 KPNA5 LGALS8 LGMN LIN52 LINGO2 LMO4 LRIF1 LRRCC1 MACC1 MAGED2 MAGOH MANEAL MATCAP2 MBNL1 METTL16 MKNK1 MMGT1 MTCP1 MYD88 NEIL2 NEK1 NHS NME2 NOL10 OGA ORC3 PABPC1 PABPC1L PACRGL PANK2 PAXBP1 PDS5A PDSS1 PLEKHA5 PLPP5 POLD1 POLR2B POU6F1 PPP2R5E PRELID3B PRIMPOL PRR14L PSIP1 PSMC2 PTGR2 PTH2R PTK2 PTP4A2 RAD52 RARS2 RBM4 RHBDL2 RIOX2 RO60 RORC RRBP1 RRM2B RUNX1T1 SAXO6 SBF2 SCOC SEC13 SEPTIN4 SERF1A SFXN2 SLAIN1 SLC25A36 SLC30A5 SLC35E1 SLC38A12 SLC6A16 SLFN11 SMIM14 SNX14 SORBS2 SPATA6L SPDYE6 SQLE SRI SUCO TADA2B TCP11L2 TCTN3 TIGD6 TINF2 TMEM218 TMEM220 TMEM68 TMEM71 TRDMT1 TRIM11 TRIM33 TRPS1 TSEN2 TSPAN33 TTC32 TXNL1 U2AF1 USP1 USP15 USP33 USPL1 UTP14C VRK2 WDR74 WDSUB1 YARS1 YWHAZ ZBTB22 ZIM2 ZNF266 ZNF268 ZNF334 ZNF41 ZNF410 ZNF426 ZNF431 ZNF432 ZNF558 ZNF581 ZNF774 ZNF793 ZNF800 ZNF839

Column: 41598_2018_28528_MOESM5_ESM.xlsx-Anti-correlated_Genes_P_0_05-Unnamed_66; 41598_2018_28528_MOESM5_ESM.xlsx-Anti-correlated_Genes_P_0_05-Unnamed_106
Caption: Supplementary Data Set 4
Genes (1597): AAAS ABCB1 ABCB5 ABCB6 ABCB9 ABCC10 ABCC4 ABCC5 ABHD15 ABHD8 ABI1 ABI3 ABRA ACAD8 ACAP3 ACBD4 ACOT11 ACP2 ACP5 ACR ACTA2 ACVR1 ACVR1C ADA2 ADAM12 ADAM33 ADAMTS10 ADAMTS12 ADAMTS16 ADAMTS2 ADAMTS5 ADAMTSL1 ADAMTSL5 ADAP2 ADCK1 ADCK5 ADCY1 ADCY7 ADCYAP1R1 ADD3 ADGRA2 ADGRB2 ADORA1 AFAP1L2 AGAP2 AGAP5 AGER AGFG2 AGL AHI1 AHNAK2 AKAP10 ALDH18A1 ALG12 ALKBH8 AMBRA1 AMPD1 AMTN ANGEL1 ANGPTL2 ANK1 ANK2 ANKRA2 ANKRD13B ANKRD13D ANKRD16 ANKRD9 ANTXR1 AP3M1 AP3S1 AP5S1 AP5Z1 APBA2 APBB1IP APLNR APOBEC3C APOD APOE AQP11 ARAP1 ARFIP2 ARHGAP20 ARHGAP22 ARHGAP25 ARHGAP28 ARHGAP33 ARHGAP9 ARHGEF10L ARHGEF25 ARID3A ARID3B ARL10 ARMC12 ARMH4 ARRB2 ASB2 ASGR1 ASIC2 ASIP ATF6B ATG4C ATOSB ATP10B ATP8B2 ATPAF2 AVPR1A AVPR1B AVPR2 B3GAT1 BACE2 BAHCC1 BAMBI BCL2 BCL2L11 BCL2L14 BCORL1 BEGAIN BEND6 BICC1 BICD1 BIN1 BIN2 BIVM BLNK BMERB1 BMF BMP1 BMP4 BMP7 BNC2 BOC BORCS6 BORCS8-MEF2B BRAT1 BRD8 BRSK1 BTBD2 BTG2 C10orf88 C11orf87 C14orf93 C15orf40 C17orf67 C19orf12 C19orf47 C1QTNF3 C1QTNF6 C1QTNF9 C1QTNF9B C1S C21orf58 C3orf18 C4orf46 CA12 CABP4 CABYR CACNA1C CACNA1G CADM3 CALCOCO1 CALD1 CALHM2 CAMK1G CAMK2B CAMKK1 CAMKK2 CARD10 CARD14 CASS4 CASTOR1 CBFA2T2 CBFA2T3 CBLN3 CBX2 CBX4 CCDC106 CCDC110 CCDC136 CCDC18 CCDC28B CCDC50 CCDC80 CCKAR CCL14 CCN4 CCT8L2 CD14 CD163L1 CD1D CD200 CD200R1 CD248 CD27 CD300LB CD34 CD69 CD79A CD79B CD84 CD8A CDAN1 CDC123 CDC16 CDC20 CDC25B CDC42EP3 CDC45 CDH15 CDH23 CDH24 CDH9 CDK10 CDK15 CDK5RAP3 CDKN2C CEBPA CEMP1 CEND1 CEP152 CEP55 CEP85 CERCAM CERK CES3 CFH CGREF1 CHFR CHIA CHID1 CHMP1B CHRD CHRDL2 CHRFAM7A CHRNA6 CHRNB1 CHRNB3 CHST13 CHST15 CHST7 CHSY3 CIB2 CIITA CILP CIZ1 CLEC11A CLEC2D CLEC4A CLIP3 CLK1 CLMP CLPSL2 CLSTN3 CLU CMKLR1 CNIH3 CNN2 CNNM1 CNP CNPY4 CNTLN CNTN2 COA1 COASY COCH COL10A1 COL15A1 COL16A1 COL18A1 COL1A1 COL1A2 COL22A1 COL24A1 COL3A1 COL5A1 COL5A2 COL5A3 COL6A1 COL6A2 COL6A3 COL7A1 COL8A2 COLEC11 COMMD5 COPS7B COPZ2 COQ8A CORO1A COTL1 COX10 COX18 COX6B2 CPAP CPEB1 CPLX1 CPNE1 CPNE5 CPNE7 CPOX CPSF1 CPT1B CPT1C CPVL CPXM1 CPXM2 CPZ CRABP2 CRAT CRCP CREB3L2 CREB3L3 CRELD2 CRHBP CRTAP CRYGD CSF2RA CSGALNACT1 CSRNP3 CTCFL CTHRC1 CTSA CTSK CTSS CWC25 CXCL12 CXCL14 CXCR4 CXXC5 CYB561A3 CYP27B1 CYP2D6 CYREN CYTL1 DAB2 DACT1 DACT2 DBN1 DBNDD1 DBX2 DCAF8 DCAKD DCLK1 DCN DCP1B DCPS DCTD DDIT3 DEAF1 DEF8 DELE1 DEMA1 DENND1A DENND4B DENND5B DEPDC7 DERL3 DET1 DFFB DGKQ DGKZ DHRS9 DHX29 DHX35 DIDO1 DIPK1A DLG2 DLG4 DLGAP3 DLL1 DMGDH DMKN DNAJB14 DNAJC12 DNASE1 DNASE1L1 DNM1 DNMT1 DNMT3A DNMT3B DOK3 DOK5 DOP1A DPEP1 DPH5 DPH7 DPP4 DPP9 DPPA4 DPYSL4 DRICH1 DTNBP1 DUS2 DUSP10 DVL2 DYNC1I1 E2F5 EAF2 EBAG9 EBF1 EBF2 EBF3 ECEL1 ECM1 ECM2 EDA2R EEF1AKMT3 EFNA4 EFS EGFLAM EGR1 EGR2 EGR3 EGR4 EHMT2 EIF2B1 EIF4EBP1 ELFN1 ELK1 ELMOD3 ELOVL2 EMB EMILIN1 ENC1 ENGASE ENTPD1 ENTPD4 ENTPD5 ENTR1 EOLA1 EPB41L1 EPHB2 EPOR EPYC ERCC2 ERCC3 ERCC6 ERGIC3 ERP29 ESCO2 ESPNL ESR2 ETAA1 EVC2 EVI2A EVI5L EXOC3L2 FAAP24 FADS6 FAIM2 FAM110B FAM117A FAM120C FAM13C FAM171A1 FAM171A2 FAM171B FAM216A FAM217B FAN1 FANCM FAP FASTK FBH1 FBLN1 FBLN2 FBLN7 FBXL22 FBXL8 FBXO24 FBXO32 FBXW8 FCGR2B FCGR3A FCHO1 FCHSD1 FCRL5 FECH FEV FGD1 FGD2 FGD3 FGF16 FHL2 FHL3 FHOD1 FIRRM FKBP10 FKBP11 FKBP14 FKBP2 FKBP7 FLG FLG2 FLRT2 FMNL3 FMO1 FN1 FNBP1 FNDC1 FOS FOXF2 FOXRED2 FRMD6 FRS3 FSCN1 FSHR FSTL1 FUCA1 FUT8 FXYD3 FXYD5 FXYD7 FZD7 GABBR1 GABPA GALNT11 GALNT14 GALNT15 GALNT16 GALNT9 GALR2 GAMT GAP43 GAREM2 GAS6 GASK1B GATA4 GATD1 GATM GBGT1 GCSAML GCSH GEMIN2 GGA1 GGN GIGYF1 GIT1 GLDC GLI1 GLI2 GLI4 GLIPR1 GLT8D2 GMDS GMIP GMPPA GMPR2 GNAI2 GNAO1 GNB3 GNG2 GNPDA1 GOLM1 GOLM2 GON4L GORASP2 GPNMB GPR34 GPR35 GPR45 GPR65 GPR88 GPRC5B GPX7 GPX8 GRB2 GREB1 GRIA3 GRIK5 GRIN2D GRK2 GRM2 GSC GSDME GSN GSTK1 GSTZ1 GTPBP3 GTSE1 GTSF1L GUCY1A1 GXYLT2 GYS1 H1-0 H2AC11 H2AC14 H2AC17 H2AC7 H2BC15 H3C1 H4C1 H4C5 HAAO HAPLN4 HAUS4 HAUS6 HBP1 HCN3 HDAC5 HDAC6 HECW1 HEPACAM HEPH HERPUD1 HEXIM2 HHEX HHIPL1 HIBADH HLF HLX HMG20B HNRNPF HNRNPK HOMER3 HOXA3 HOXA5 HOXA6 HOXA7 HOXA9 HOXB2 HOXB3 HOXB4 HOXB5 HOXB8 HOXC4 HOXC5 HOXC6 HP1BP3 HS3ST3A1 HS6ST2 HSD3B2 HSF4 HSP90B1 HSPB7 HTR2A HTR2B HTRA1 HTRA3 HVCN1 IDUA IFFO1 IFI16 IGDCC4 IGF1 IGFBP6 IGFLR1 IGLL5 IGSF1 IHO1 IKBIP IKBKE IL10 IL10RA IL16 IL17RD IMPDH1 INHBE INO80E INPP5B INPP5D INPP5F INS-IGF2 INSRR INSYN1 IP6K2 IRAG1 IRAK4 IRF2 IRF2BPL IRF3 IRF4 IRF5 ISLR ISLR2 ISM1 ISOC2 ITGA11 ITGAD ITGAE ITGAL ITGAM ITGB7 ITIH4 ITM2C ITPKB ITSN1 JAG2 JAML JARID2 JAZF1 JCHAIN JKAMP KANSL1 KAT2A KCNC4 KCND1 KCNE3 KCNF1 KCNH1 KCNIP3 KCNK6 KCNMB3 KCNN3 KCP KCTD1 KCTD13 KDELR3 KDM4D KDM6A KEAP1 KIAA0930 KIAA1755 KIF15 KIF26A KIF7 KIRREL1 KIRREL2 KISS1R KLC2 KLF12 KLHDC3 KLHDC8B KLHL17 KLHL20 KLHL22 KLHL24 KLHL3 KLHL33 KLHL4 KLRC2 KNOP1 KRABD5 KRTAP1-5 L1CAM L3HYPDH L3MBTL1 LAMB1 LAT LAX1 LCMT1 LCTL LDB1 LDLRAD2 LEF1 LEPROTL1 LETM2 LGALS1 LGI2 LIAS LILRA5 LILRB5 LIMA1 LIMCH1 LIME1 LIMK1 LIMS1 LIMS3 LINGO1 LINGO3 LLGL1 LMF2 LMO4 LOX LOXL1 LPAR4 LPAR5 LPAR6 LPCAT4 LRCH4 LRFN1 LRIG3 LRP12 LRP8 LRRC15 LRRC17 LRRC20 LRRC37A2 LRRC70 LRRC75B LRRN2 LRRN4CL LSP1 LXN LY9 LYL1 LYPD1 LZTR1 MACIR MACROH2A2 MADCAM1 MADD MAEA MAF MAGED2 MAGED4 MAGED4B MAGEE2 MAGEL2 MAGI2 MAMLD1 MAN1C1 MANEA MANSC1 MAP10 MAP2K6 MAP3K12 MAP3K13 MAP4K4 MAPK12 MAPK14 MARCKS MARCKSL1 MASP1 MAST3 MATN2 MATN4 MAU2 MAZ MBD4 MBTD1 MBTPS2 MC4R MCF2L2 MCM3AP MCTP1 MDFIC MEF2C MEGF10 MEI1 MEIS3 MELK MEOX1 MEOX2 MESP2 MEST METTL17 METTL21A MEX3B MFAP2 MFNG MGAT1 MIB2 MICAL3 MID1 MIIP MINAR1 MINPP1 MIS18BP1 MIXL1 MLLT10 MLLT11 MLLT3 MLST8 MMP1 MMP11 MMP14 MMP15 MMP16 MMP17 MMP2 MMP23B MMP27 MMP3 MMP7 MOB4 MOCS1 MOV10L1 MOXD1 MPG MPND MPPE1 MRI1 MRNIP MRO MS4A2 MS4A6A MTF2 MTIF2 MTRES1 MTRF1 MTX2 MUTYH MVB12A MXRA5 MXRA8 MYCL MYCN MYO16 MYO18A MYO19 MYO5A MYO7A MYPOP MYT1 MZB1 NABP2 NADSYN1 NAGPA NAP1L3 NAPEPLD NAV1 NAV3 NBL1 NBPF15 NCAM1 NCAPH NCF1 NCF4 NCK2 NEK3 NFATC1 NFATC4 NFIC NFRKB NGF NID2 NLGN2 NLGN3 NLGN4Y NLRP1 NLRP3 NMNAT1 NOA1 NOP2 NOTCH1 NOVA1 NOX4 NPB NPL NPRL3 NPY4R NQO2 NR1H3 NR2F1 NR2F2 NR4A1 NR4A2 NR5A2 NRARP NRIP2 NRROS NRXN2 NSL1 NSMF NSUN3 NT5DC2 NT5M NTM NUAK1 NUDT10 NUDT18 NUP35 NXPE4 NXPH4 OAF OAZ2 OGG1 OLFML2B OPA1 OPCML OR2A5 OR52N5 ORAI3 ORC5 OSBPL3 OSBPL7 OSR1 OTUB1 P2RY10 P2RY13 P3H1 P3H3 P3H4 P4HA3 PABPC4L PACC1 PAFAH1B3 PAMR1 PANX2 PANX3 PAOX PARP11 PARP3 PCBP3 PCDH18 PCDH7 PCDHA5 PCDHB14 PCDHB3 PCDHB5 PCED1B PCMTD2 PCNX1 PCOLCE PCSK5 PDCD2 PDE1A PDE2A PDE4DIP PDE6G PDGFD PDGFRA PDIA4 PDK1 PDLIM7 PDXP PDZRN3 PEX1 PGPEP1 PHACTR4 PHF12 PHF21A PHF7 PHTF2 PI15 PIDD1 PIF1 PIK3C2B PIK3R2 PIK3R6 PIN4 PIP4P2 PITRM1 PLA2G12B PLA2G6 PLCG2 PLEKHB1 PLEKHG3 PLEKHG5 PLEKHN1 PLOD1 PLOD2 PLPP7 PLPPR1 PLPPR4 PLSCR2 PLSCR3 PLTP PLVAP PLXDC1 PLXNC1 PNMA8B PNOC PODN POFUT3 POGLUT2 POLG POLG2 POLH POLL POLR1D POSTN POU2AF1 PPEF1 PPFIBP2 PPHLN1 PPIC PPM1J PPM1M PPP1CC PPP1R12A PPP1R21 PPP1R3G PPP1R9B PPP2R2C PPP2R5C PRAF2 PRDM1 PRDM15 PRDM5 PRDM6 PRELID2 PRKACB PRKCG PRMT5 PROB1 PROSER3 PRR12 PRR14 PRR14L PRR5 PRRT1 PRRX1 PRSS53 PSAT1 PSD3 PSMG4 PSTPIP1 PTGER4 PTGES2 PTGFRN PTHLH PTPDC1 PTPN18 PTPN7 PTPRN PTPRO PUM1 PURG PXMP4 PYCR1 QKI QPCTL R3HDM1 RAB24 RAB30 RAB34 RAB37 RAB3A RAB3C RAB3IL1 RAB5C RABGAP1L RAD54B RAP2B RARG RASAL1 RASAL3 RASGRF2 RASSF1 RBBP8NL RBFA RBM15 RBM4B RBM6 RBMX RBP5 RCBTB2 RCC1 RCN3 RCOR3 RCSD1 REEP4 REM1 REPIN1 RFC4 RFLNA RFT1 RFTN2 RFX7 RFX8 RFXAP RGL1 RGMA RGS1 RGS10 RGS14 RGS19 RGS3 RHEX RIN3 RINL RIPK3 RNASE6 RNF125 RNF135 RNF166 RNF43 ROR2 RORA RPS24 RPS6KB2 RPTOR RSU1 RTKN RTL10 RTN2 RTN4RL2 RUNDC3B RUNX1 RUNX1T1 RWDD3 S100PBP S100Z SAC3D1 SALL4 SAMD1 SAMD11 SAMTOR SARM1 SARS2 SASH3 SCAMP5 SCARA5 SCARB1 SCG5 SCML2 SCN1B SCRN2 SEC16B SEL1L3 SEMA4D SEMA4F SEMA6C SEPHS1 SEPTIN4 SERPINE2 SERPINF1 SERPINH1 SESN3 SETDB1 SEZ6L2 SFRP2 SFXN5 SGK2 SGSH SH2B1 SH3BP1 SH3PXD2A SH3TC2 SHANK1 SHANK3 SHC1 SHF SHISA4 SHOC1 SHOX2 SIGLEC10 SIGLEC6 SIGLEC8 SIRAL2 SIRPA SIRPG SIRT1 SIRT4 SIX5 SKP2 SLAMF1 SLAMF7 SLC12A9 SLC16A14 SLC17A3 SLC17A7 SLC17A9 SLC18A2 SLC25A35 SLC25A39 SLC25A42 SLC26A6 SLC27A1 SLC28A1 SLC29A1 SLC29A3 SLC29A4 SLC33A1 SLC35D4 SLC35E2B SLC35F2 SLC36A1 SLC37A2 SLC38A11 SLC38A4 SLC38A5 SLC38A7 SLC39A13 SLC39A3 SLC39A9 SLC41A3 SLC45A3 SLC46A1 SLC4A3 SLC6A7 SLC7A7 SLC9A5 SLFN12 SMC6 SMIM19 SMIM24 SMN2 SMO SMTN SNAP25 SNAP29 SNAP91 SNCA SNCAIP SNPH SNUPN SNX20 SOHLH2 SORBS3 SORCS1 SOX12 SOX30 SOX4 SP2 SP7 SPARC SPAST SPATA12 SPATA25 SPATC1L SPDL1 SPDYE2B SPDYE4 SPECC1 SPHK2 SPIN2A SPIN2B SPINK13 SPMIP5 SPOCD1 SPOCK1 SPON2 SPRED3 SPRY1 SPTA1 SPTBN4 SRCAP SRPK1 SRPK2 SRRM3 SSC5D ST3GAL2 ST8SIA2 ST8SIA4 STAB1 STAG3 STAMBPL1 STARD10 STARD5 STAT2 STAT6 STEAP1 STEAP1B STEAP2 STK25 STMN3 STRA6 STX10 STX16 STX1A STYX SUFU SULF1 SULF2 SULT1A1 SUSD3 SV2A SV2B SWSAP1 SYF2 SYN1 SYNDIG1 SYNE3 SYNJ2 SYT7 SYVN1 TADA3 TAF1 TAF12 TAF1C TAF6L TAFA5 TAGAP TAP2 TARBP2 TAS1R3 TASL TATDN3 TBC1D13 TBCE TBKBP1 TBX19 TBX4 TCEAL5 TCF23 TCF3 TCFL5 TCIRG1 TCOF1 TEAD2 TEDC2 TENM3 TENM4 TENT2 TEPSIN TESK2 TESPA1 TET1 TEX11 TFAP2E TFAP4 TFR2 TGFB1 TGFB3 TGFBI THBS2 THBS3 THEMIS2 THPO THSD1 THY1 THYN1 TICAM2 TIGD1 TIGD2 TIRAP TJAP1 TK2 TKTL2 TLCD4-RWDD3 TLK1 TLR3 TLR8 TLX1 TM4SF18 TM4SF19 TM6SF1 TM6SF2 TMC6 TMC8 TMCO4 TMEM119 TMEM132E TMEM150B TMEM171 TMEM176A TMEM176B TMEM177 TMEM182 TMEM185A TMEM200A TMEM200C TMEM229A TMEM233 TMEM266 TMEM37 TMEM59L TMEM69 TMEM74 TMEM86A TMPRSS4 TNFRSF13B TNFRSF14 TNFRSF17 TNFRSF18 TNFRSF25 TNFSF13B TNFSF4 TNK2 TNXB TOP3B TOP6BL TP53 TP53I13 TP53I3 TP53INP1 TPCN2 TPD52L1 TPM2 TPSAB1 TPST1 TRABD2A TRAF5 TRAM1L1 TRAM2 TREML1 TRIM16 TRIM28 TRIM34 TRIM36 TRIM62 TRIM65 TRIM66 TRIM67 TRIM69 TRMT1 TRMT61B TRO TRPC5OS TRPM2 TRPV3 TSC22D4 TSHR TSHZ1 TSHZ2 TSNARE1 TSPAN5 TTC13 TTC31 TTC39B TTI2 TUBB3 TUBGCP5 TWIST1 TXNDC5 TYSND1 U2AF1L4 UBAP1L UBE2E3 UBE2J1 UBTF UCHL1 UGT2A3 UHRF2 ULK1 UNC119 UNKL UPK3A USP30 UVSSA VASH1 VASH2 VAT1L VAV1 VAX2 VCAN VCPKMT VHL VIPAS39 VMAC VOPP1 VPS16 VPS37D VWA5A VWCE WASF1 WDR37 WDR59 WIPF1 WIPI2 WNT10B WRAP73 XKR3 XKR8 XPO1 XRCC3 XXYLT1 XYLT2 YIF1B YIPF2 YIPF5 YPEL2 YY2 ZBED5 ZBTB25 ZCCHC24 ZCWPW1 ZDHHC8 ZFP30 ZFP36L1 ZFP64 ZFP69 ZFPM1 ZFPM2 ZFTRAF1 ZFYVE28 ZKSCAN2 ZKSCAN7 ZMAT4 ZMIZ2 ZMYM2 ZMYM3 ZMYM5 ZMYND8 ZNF114 ZNF134 ZNF138 ZNF174 ZNF18 ZNF215 ZNF233 ZNF268 ZNF280D ZNF318 ZNF333 ZNF345 ZNF346 ZNF362 ZNF384 ZNF385A ZNF385D ZNF391 ZNF430 ZNF449 ZNF467 ZNF469 ZNF503 ZNF519 ZNF521 ZNF524 ZNF558 ZNF559-ZNF177 ZNF575 ZNF581 ZNF589 ZNF618 ZNF665 ZNF70 ZNF707 ZNF74 ZNF85 ZNF862 ZNF92 ZNF93 ZSCAN2 ZZZ3

Column: 41598_2018_28528_MOESM5_ESM.xlsx-Anti-correlated_Genes_P_0_05-Unnamed_71; 41598_2018_28528_MOESM5_ESM.xlsx-Anti-correlated_Genes_P_0_05-Unnamed_111
Caption: Supplementary Data Set 4
Genes (24): AGAP4 ANKRD17 CCZ1B DDX46 DHX8 DOP1B FARP2 GPATCH1 GTF2I KRAS LRIF1 LSM14A MKLN1 NMI NSD1 RBM41 SP100 TRAF3IP2 UBE2R2 WBP11 ZNF207 ZNF221 ZNF526 ZNF609

Column: 41598_2018_28528_MOESM5_ESM.xlsx-Anti-correlated_Genes_P_0_05-Unnamed_76; 41598_2018_28528_MOESM5_ESM.xlsx-Anti-correlated_Genes_P_0_05-Unnamed_116
Caption: Supplementary Data Set 4
Genes (134): ABCE1 ADAR ADGRG1 ASCC1 ASPH ATXN2L AURKA BANF1 BCL2L11 BCL2L13 CAPRIN1 CDCA7 CDK19 CENPB CHURC1-FNTB CNOT6L CREBBP CSNK2A1 CSNK2A3 CSTF3 CTNND1 CYP2R1 CYREN DMAC2 ELOVL6 EPN3 ESRP1 ESS2 FAAP100 FARSB FLAD1 FOXO3 GABPB1 GADD45A GGH GIT1 GMEB2 GORASP2 GSK3B GTF2E1 HMGA1 HNRNPAB HNRNPU HSD17B10 IMP4 INTS14 ITPA KANSL1L KARS1 KIAA1217 KPNA1 LRRC58 LRRC8D MAD2L1 MAVS MCM10 MEN1 METTL17 MGME1 MRPL11 MRPL12 MSI2 MTA2 NAA15 NAA50 NAT10 NCOR1 NELFA NIPSNAP1 NME1 NOL11 NOP14 NOP56 NRSN2 NUCLEOLIN NUDT21 NUFIP1 NUMBL NUP50 NXT1 OPHN1 PAICS PARG PCNA PDF PDK1 POLR3F PPAT PPP4C PRMT6 PRPF19 PRTFDC1 PTBP1 PTDSS1 PTMA QSER1 RBM12 RNF24 RPL31 RRS1 SCAF4 SMARCD2 SMC6 SNRNP70 SNRPB SNRPB2 SPATS2 SRP68 STAG2 STK35 STOML2 STRN SUMO3 TCEA1 TFB2M TLK1 TMA16 TRMT6 TUFT1 TXNL4B UBE2O UBE3A UCHL5 USP37 UTP20 WDR18 YY1 ZBED4 ZNF133 ZNF148 ZNF34 ZNF462 ZNF496 ZNF629

Column: 41598_2018_28528_MOESM5_ESM.xlsx-Anti-correlated_Genes_P_0_05-Unnamed_81
Caption: Supplementary Data Set 4
Genes (203): AFTPH AKAP19 ALDH1A2 AMACR ANK3 ANKRD49 ANXA4 AP1S2 AP2B1 ARF1 ARL4C ARMC8 ASPH ATP8A2 ATP8B3 BBX BEND4 BIRC2 BRAP C2CD5 CAB39 CCDC112 CCDC91 CCT6B CDHR1 CDKL2 CEACAM1 CEP68 CERKL CHCHD7 CHIA CIAO3 CKAP2 CLDN12 CLEC5A CLINT1 CLTRN CMPK2 CNTRL DHRS4 DTNB ECT2 EPB41L2 ESR2 EXOC4 EXOSC3 FAM181A FBXL13 FBXO17 FGFR1OP2 FLAD1 FREM2 FSAF1 FSCN3 GABPA GALNT10 GALNT14 GAR1 GPR156 GPT2 GTF2I GUCY1A1 HBP1 HDHD5 HELQ HIBCH HIC1 HINT3 HNRNPM HSDL2 IFRD1 IL10RB INTS14 IPO5 ITGAX KCTD19 KIAA0513 KLC2 KPNA6 LCP2 LDLRAD4 LGMN LGR5 LIN52 LINGO2 LMO4 LRRC2 LRRC23 MBNL1 MIA2 MLPH MPP7 MSL2 NAA60 NBPF14 NEUROD2 NME2 NOL10 NPM1 NR6A1 NUDT4 OGA ORC3 OXR1 PABPC1 PARP15 PARP2 PCDHA6 PDPK1 PDSS1 PGBD1 PLA1A PLA2G1B PMF1-BGLAP POLG2 PPP1R8 PPP2R5E PPP3CC PRELID3B PRIMPOL PRKD3 PRLR PRPF3 PRPSAP2 PSMC2 PTK2 PTP4A2 PWWP2A RASGRP3 RBM4 RBPJ RCOR3 RFC3 RIOX2 RMDN2 RNF14 RNF145 RRP1 RTN4 RXFP4 SCN2A SCOC SCP2 SERINC4 SFI1 SLBP SLC25A18 SLC25A46 SLC2A13 SLC30A2 SLC30A5 SLC38A12 SLCO4C1 SLFN11 SMARCC1 SORBS1 SOX5 SP100 SP140 SP3 SRSF5 STRN4 SYNJ2 TADA2B TAF5 TAP2 TCF7L2 TCP11L2 TIGD6 TINF2 TIRAP TMED5 TMEM164 TMEM59 TOPORS TOX2 TRIM11 TRIM33 TRPM7 TRPS1 TSGA10 TSHR TSPAN33 U2AF1L4 UQCRB USP1 VASH2 VRK2 WDPCP WDSUB1 YARS1 YWHAZ ZBTB22 ZCCHC8 ZNF101 ZNF114 ZNF148 ZNF185 ZNF410 ZNF429 ZNF718 ZNF800 ZNF839

Column: 41598_2018_28528_MOESM5_ESM.xlsx-Anti-correlated_Genes_P_0_05-Unnamed_86
Caption: Supplementary Data Set 4
Genes (592): ABCC4 ABCC5 ABI1 ABTB1 ACE ACY1 ACYP1 ADCY4 ADCY6 ADCYAP1R1 ADH1A ADRA1A AGER AGTRAP AHI1 AKTIP ALDH7A1 ALKBH6 ALKBH8 AMMECR1L ANGPTL6 ANK1 ANKRD26 ANKS3 APBB2 APOL4 AR ARC ARFRP1 ARHGAP24 ARHGAP33 ARHGAP44 ARHGEF2 ARHGEF4 ARID4B ARL5A ARL6IP6 ARNT ATF3 ATP2A3 ATP5MGL ATP6V1H ATPAF1 AURKAIP1 AVPR2 B3GNT4 BAIAP3 BAZ2A BCL2L15 BDNF BFSP1 BLTP3B BMP5 BNIP1 BTG2 BTN3A3 BUB1 BUB3 C10orf88 C14orf93 C19orf47 C1QTNF7 C3orf18 CAMK2G CAMK2N1 CAPN9 CAPNS1 CARF CASP8 CASS4 CATSPERE CAV1 CAV3 CC2D2B CCDC7 CCM2L CCN1 CD300LB CD300LG CD37 CD69 CD7 CDK11B CDK15 CDK18 CDK5R1 CDNF CEACAM3 CEACAM6 CELF1 CEP112 CLCNKA CLEC4A CLK1 CLK4 CLP1 CNOT4 COPS7B COX11 COX6B2 CPEB4 CPSF7 CREBRF CREBZF CTAGE4 CTNND1 CTSV CWC25 CYP26C1 CYP2C8 DAB1 DCAF8 DCTD DDX3X DEMA1 DENND2B DGKE DHX35 DIAPH3 DIRAS2 DKK2 DKKL1 DMKN DMPK DNAJB6 DOCK4 DRC4 DRD1 DUSP9 EBF2 ECE2 EDNRA EDNRB EEF1A1 EEF1G EFNB1 EFNB2 EGR1 EGR2 EHBP1 EIF2AK2 EIF4E3 ELMO1 ELMOD3 ELP3 EME2 ENTPD6 EPN2 EPOR ERVFRD-1 ETFDH EVA1C EXD1 EXOC6 EXOSC9 EZH1 FAIM2 FAM124B FAM167A FAM178B FAM180A FAM228A FANCL FANCM FAXDC2 FBF1 FBP2 FBXO24 FCAR FGD4 FGD6 FGFR2 FIBIN FKBP8 FLYWCH1 FMNL3 FNBP1 FOS FOSB FOXF1 FRMPD2 FRS3 FXYD6 FZD1 GABARAPL1 GARIN4 GATA2 GCSAML GCSH GFI1 GH1 GJC1 GLIS3 GLP1R GLT8D1 GMPR2 GNB3 GPANK1 GPR141 GPR17 GSTZ1 GTF2IRD2B GULP1 GYG2 H1-3 H2AC12 H2AC6 H2BC5 HBG2 HCN3 HERC3 HLA-DQB2 HLA-F HLX HMGN5 HNRNPC HNRNPF HSD11B1 HSPA12B HTR2C HYAL1 IDS IFIT1B IGSF11 IKBKB IL5RA IL6ST IMPDH1 INHBC INPP5K INSC INTS12 INTS7 IP6K2 IPO4 IRF3 IRX2 ITPRID2 JAKMIP3 JAML JARID2 JUN KASH5 KCNC4 KCND3 KCNE1 KCNH2 KCNMB3 KCNN2 KCTD15 KDM6A KDR KHDC1 KIF6 KIF9 KIFC3 KLC2 KLF3 KLF6 KLF7 KLHL8 KRIT1 KRTAP3-1 LAMA3 LASP1 LDAF1 LDB2 LDLRAD3 LGI1 LIMCH1 LMTK1 LNX1 LOXHD1 LRCH4 LRP12 LRRC37A2 LRRC3B LRRC75A LRRCC1 LSM14B LTBP4 MAD1L1 MAGED4 MAP2 MAP3K13 MAP3K3 MAP4K2 MAP4K4 MAP4K5 MAP7D2 MAPK4 MAPT MASP1 MBD1 MED15 MEMO1 METTL21C MFSD12 MINDY1 MOCS1 MON2 MPIG6B MPRIP MS4A14 MTA1 MTRES1 MTRR MVB12A MVB12B MYLIP MYLK MYLK3 MYZAP NAA11 NAPEPLD NASP NCAPG2 NCK2 NCOA1 NDRG2 NDRG4 NEB NEIL2 NEK6 NEUROD4 NF1 NHERF2 NIPBL NKD1 NLGN4Y NLRP3 NLRP6 NMUR1 NOL4 NONO NOTO NOXO1 NPR2 NR1H2 NRBP2 NRIP2 NRXN1 NTRK2 NUMB OCEL1 OGFOD2 OSBPL7 P4HA2 PADI6 PARD3 PARP6 PBRM1 PCCA PCDH10 PCDHA1 PCDHGB5 PCGF5 PDE11A PDE1C PDE3B PDE4D PDE9A PDK2 PDLIM5 PDLIM7 PDPK1 PDPN PDSS2 PGAP2 PHACTR4 PHLDB2 PIDD1 PIK3C2B PILRA PIP5KL1 PLA2G6 PLAGL1 PLB1 PLCB1 PLCL1 PLD4 PLEKHA7 PLSCR3 PLXNB3 PLXNC1 PML PNPLA1 POFUT3 POMT1 POPDC1 PPEF1 PPM1B PPP1R13L PPP1R21 PPP2R3B PPP2R3C PRDM8 PREX1 PRG2 PRKCG PRKCZ PSRC1 PTCH1 PTGER4 QKI R3HDM1 RAB1A RAB23 RAB30 RAB34 RAB6C RAB8A RABGAP1L RABL2B RAI14 RASA3 RASGEF1B RASSF7 RCAN3 RCC1 RD3 RDX RFPL2 RGL2 RGS1 RGS11 RHOA RHOB RHOT1 RIPK3 RIPOR3 RNF146 RNF182 RNF212 RNF220 RNF43 RNMT RPH3A RPS6KL1 RSPO1 RTL8A RTP3 RUSC2 SAMD14 SAMD9L SAP130 SATB1 SBNO1 SCARF1 SCN4B SEPHS1 SERF1A SFMBT2 SGCG SH2B1 SH2D2A SH3GLB2 SHANK1 SHANK2 SHKBP1 SIRT5 SLC17A3 SLC25A27 SLC25A28 SLC30A5 SLC38A5 SLC44A2 SLC44A3 SLC4A1 SLC5A4 SLC5A9 SLC6A9 SLFNL1 SLITRK2 SMC4 SMIM19 SMIM29 SNX7 SORBS1 SORBS2 SOSTDC1 SOX13 SPACA9 SPAG9 SPATC1L SPHK1 SPMIP5 SPSB3 SSTR1 SSTR4 STAMBP STAU2 SYNE2 SYNGR3 SYT17 SYT8 TACR3 TAF6 TAGAP TARBP2 TBCE TBX19 TBX2 TBX4 TBXT TCAF1 TCF21 TEAD2 TH THEMIS THOC5 THSD1 TK2 TLCD4-RWDD3 TM6SF1 TMCC3 TMEM100 TMEM132D TMEM135 TMEM139 TMEM25 TMEM91 TMOD3 TNFRSF25 TNIP1 TNPO1 TNS2 TOM1L2 TRAPPC13 TRIM11 TRIM26 TRIM6 TRIM69 TRPM2 TSC2 TSC22D3 TSPAN12 TSPAN32 TTC39B TUBG2 TXNDC16 UBAP1L UBC UBR2 UCP1 UGT3A1 ULK1 UPF3A UQCC1 USHBP1 VAMP2 VAPB VCX3A VEGFA VSIR WDCP WDPCP WFDC10B YES1 YIF1B YPEL2 YPEL3 YY1AP1 ZBED2 ZBTB24 ZEB1 ZFP36L1 ZFP57 ZFP69 ZFYVE1 ZNF135 ZNF138 ZNF180 ZNF200 ZNF227 ZNF28 ZNF415 ZNF417 ZNF419 ZNF438 ZNF500 ZNF506 ZNF512 ZNF541 ZNF548 ZNF57 ZNF571 ZNF577 ZNF615 ZNF721 ZNF74 ZYX

Column: 41598_2018_28528_MOESM5_ESM.xlsx-Anti-correlated_Genes_P_0_05-Unnamed_91
Caption: Supplementary Data Set 4
Genes (249): ABCF1 ACACA ACE ACER3 ACLY ADAM10 ADGRG6 AGPS AHNAK AKAP13 AKAP9 ALS2 AMBRA1 ANKRD17 ANKRD2 ANKRD26 ANKRD52 ANKS1A ANO6 AP2B1 AREL1 ARFRP1 ATP8A1 ATRN B3GAT3 BCAR1 BCL2L11 BIRC6 BRD2 BTBD10 BUB1 CABIN1 CASTOR2 CCZ1B CD34 CDC25B CDC42BPB CDK5RAP2 CEMIP2 CENPN CERS6 CHRFAM7A CLCN3 CLEC18A CNOT4 CNOT9 CPT1A CSNK2A1 CYFIP1 DDB1 DEPP1 DGCR8 DHX8 DMAC2 DOP1B DSP DYNC1H1 DYNC1I2 EIF4G1 ELF2 ENTPD7 EP300 EPS15L1 ERC1 ERMP1 EWSR1 FADS1 FAM120B FARP2 FEZ2 FLT1 FUS FXR1 GAN GLG1 GNAQ GNGT1 GOLM2 GPATCH1 GPI GPR20 GSK3A GTF3C1 H2AC17 H2AC19 H2AC7 HIP1R HJURP HMGCS1 HNRNPA2B1 HNRNPD HOXB3 HSPG2 HUWE1 IDH2 IKZF2 IL13RA1 IMMT INPP5A IRAK1BP1 IREB2 IVNS1ABP JAK1 KATNA1 KCNMB3 KCTD3 KHDRBS1 KIF21A KIFC3 KRAS KRTAP4-1 LAMA4 LAMC3 LAMP2 LDAH LEMD2 LGI4 LPIN3 MADD MAP4K3 MBD1 MBNL3 MED1 MEIS2 MIB1 MINDY2 MKLN1 MLH3 MLKL MOSPD3 MRPL42 MTMR10 MTMR2 NCOA1 NCOA6 NFE2L1 NFU1 NPR3 NRDE2 NRXN3 NSD1 NSRP1 NUP62 NVL OS9 OSBPL8 P3H2 PANK3 PCBP3 PCDH12 PCGF2 PDCD4 PDK4 PFKFB2 PGGT1B PHLPP2 PI15 PKN2 PLCB1 PLEKHB2 PLEKHG3 PLEKHH1 PLPP6 PPEF1 PPFIBP2 PPHLN1 PPIL2 PPM1B PPP1R10 PPP2R1B PPP2R5C PPP2R5E PPP4R3B PRPS1 PSMC1 PTPN21 PXYLP1 RBM10 RBM26 RBM27 RBM42 RBMS1 RBMXL1 RNF125 RNH1 SERBP1 SETD3 SGCE SLC25A18 SLC26A6 SLC30A5 SLC39A6 SLC44A5 SMARCAD1 SMC6 SMG7 SMIM13 SNRNP27 SOS1 SP140L SPAST SPATA7 SPDEF SPTBN1 SPTBN4 SRBD1 ST6GAL2 STAU2 STIM2 STRAP STRN4 TMEM131 TNPO1 TNRC6C TNS2 TRAF3IP2 TRIP11 TTC3 TTC7A UBAP2 UBE2R2 UBOX5 ULK2 USP47 USP48 USP53 USP7 VPS4B WDR25 WNK1 XPNPEP1 YLPM1 YME1L1 ZEB1 ZFHX3 ZFYVE1 ZFYVE9 ZMIZ2 ZNF138 ZNF227 ZNF410 ZNF566 ZNF567 ZNF592 ZNF609 ZNF618 ZNF746 ZSCAN31 ZSCAN5A

Column: 41598_2018_28528_MOESM5_ESM.xlsx-Anti-correlated_Genes_P_0_05-Unnamed_121
Caption: Supplementary Data Set 4
Genes (647): ABHD17B ABRAXAS2 ACADL ACSS1 ADD3 ADGRF5 ADRB2 ADSS2 AFTPH AGBL5 AGER AGL AGTPBP1 AIRIM AKAP19 ALCAM ALDH3B1 ALDH5A1 ALPG ALPP ALS2CL AMN1 ANG ANKRD13A ANKRD27 ANKRD28 ANKRD29 ANKRD40 ANKRD42 ANKRD44 ANXA3 AOPEP APAF1 APBB2 AQP10 ARAP2 ARHGAP24 ARHGAP6 ARHGEF35 ARHGEF5 ARHGEF6 ARID3B ARK2N ATF1 ATF2 ATG16L1 ATG4D ATP13A5 B3GNT7 BBS7 BEND2 BEX2 BKGD BMPR1B BTNL3 BTNL9 BUD13 BUD31 C10orf67 C18orf54 C1D C2CD2 C2CD4D C2CD5 C2orf76 CABP5 CACNG1 CADM1 CALCOCO2 CAPN3 CAPN7 CASP7 CASZ1 CAT CAV1 CAV2 CAV3 CCDC183 CCDC50 CCDC68 CCDC82 CCDC85A CCP110 CD247 CD55 CDADC1 CDC14A CDC50A CDC50B CDH1 CDH26 CDKN2AIP CEACAM6 CEBPG CEP126 CEPT1 CFAP298 CFAP68 CGGBP1 CHKA CHML CHRM1 CHRNA2 CHURC1-FNTB CIT CLDN18 CLDN4 CLEC4M CLGN CLHC1 CLIC5 CMTM5 CMTM8 CNKSR1 CNNM4 CNOT6 CNPPD1 CNTN6 COBL COPS5 COQ10A CPSF6 CREB1 CRISP3 CRY2 CTAGE15 CTAGE4 CTAGE6 CTAGE9 CTNND1 CTNND2 CWF19L2 CXADR DAPK2 DAZAP2 DCAF8 DCDC2 DDAH1 DENND3 DLG1 DNAAF3 DNAH17 DNAJA4 DOCK4 DOK7 DSTN DTNB DUOXA1 DYNC1LI1 EBAG9 ECH1 ECHDC1 EDNRB EFR3B EGFR EIF4E3 ELP2 EML1 EMP2 ENPP4 EPAS1 EPB41L3 EPB41L4B EPB41L5 EPCAM EPDR1 EPHA1 EPS8L2 EPX ESRP1 EXD2 EXPH5 EZH2 F11R FAAH FAAH2 FAIM FAM107B FAM149B1 FAM167A FAM174A FAM174B FAM177A1 FAM184A FAM227B FAM47E-STBD1 FAM76A FAM86B2 FBP2 FBXO3 FCHO2 FGFBP2 FGFR4 FNBP1L FOLR1 FOXA1 FOXA2 FRA10AC1 FYRD1 GALC GALNT13 GALNT3 GALNT5 GAS2 GCNT4 GET4 GGNBP2 GGTLC1 GIPR GJB3 GLCCI1 GNAT2 GOLPH3 GP5 GPD1L GPM6A GPM6B GRAMD1C GRAMD2A GRIA1 GSAP GSDMB GSTM2 GSTP1 GTF2IRD2B H4C16 HACD4 HEMGN HIBCH HIF3A HINT3 HJURP HLF HMCES HNRNPH3 HPCAL4 HSDL2 HSPA1L HSPB7 HTR2B HTR3C HTR3E IDO1 IGFALS IKZF4 IL6R IL7R INPP5K INTS4 IRF6 IRX2 ISOC1 ITPRID2 ITPRIP ITSN2 JAK2 JMJD7-PLA2G4B JOSD2 JPH1 KANSL1L KAT2B KBTBD3 KCNS3 KCTD9 KDF1 KHDRBS2 KIAA0319 KIAA1217 KIAA1328 KIF5A KIR3DL1 KLF11 KLF5 KLF7 KLHL41 KLRD1 KPNA3 KPNA6 KRAS KRT79 KTN1 L3MBTL4 LBR LEMD3 LIMCH1 LIMS1 LLGL2 LMO7 LMTK3 LNX2 LPA LPAR5 LPCAT3 LPIN2 LRIG1 LRRC19 LRRC36 LRRC8B LRRN3 LYSMD3 MAL2 MAOA MAP2 MAPK4 MAPK9 MATCAP2 MBOAT2 MCFD2 MEAF6 MED17 MET METTL16 MFSD6 MFSD8 MIA3 MIOS MKRN1 MLF1 MOB1B MON2 MRPL43 MRPL50 MS4A15 MSH4 MTCL3 MTMR10 MTURN MUC15 MYL12A MYO6 MYZAP NADK2 NAP1L4 NAPG NCKAP5 NCR1 NDRG2 NEBL NEDD4L NELL2 NET1 NEUROD1 NIT1 NLRP1 NME2 NOS2 NPHP1 NPNT NRG1 NRG3 NRN1L NRXN3 NSRP1 NT5DC1 NUDT4 NXF3 NXT2 OCLN OCRL OFD1 OPA1 OR10A3 OR2A1 OR2A4 OSBPL2 OSBPL9 OTULINL PABIR2 PAK4 PALS1 PAPSS2 PAQR5 PAQR6 PAQR8 PARD6B PARP9 PATJ PATL2 PAX6 PCDH15 PCYOX1 PCYT2 PDE4D PERP PGAP2 PHF10 PHF2 PIGK PIP5K1B PIP5KL1 PLAC8 PLAG1 PLEKHF2 PLEKHG4B PLLP PLS1 PNRC2 POLG POLN POU1F1 PPEF1 PPIE PPIG PPIP5K2 PPM1B PPP1R9A PPP2CB PPP4R1 PPWD1 PRKCE PRKCZ PRMT8 PROSER2 PROX2 PRPF18 PRPF38A PRPSAP2 PRR5-ARHGAP8 PRRG4 PSMC3IP PTPN20 PTPN21 PUM2 QKI RAB11FIP1 RAB11FIP2 RAB12 RAB14 RAB28 RAB3IP RAB6A RAB9A RABGEF1 RAD1 RAD21 RADX RAI2 RALA RALGPS1 RASSF6 RB1CC1 RBL2 RBM39 RBMXL1 RCAN3 REPS2 RERE RFFL RGL3 RGS9 RHOF RHOXF1 RIMKLA RNF128 RNF144B RNF6 RPS28 RPS6KC1 RS1 RSBN1 RTKN2 SAFB SATB1 SBDS SC5D SCAPER SCD5 SCEL SCML4 SDAD1 SEC24B SEC62 SECISBP2 SELENBP1 SEMA3E SEMA3G SENP1 SENP2 SENP7 SERPINB6 SERPINE2 SESTD1 SFTPA1 SH2D3C SH3GL2 SH3RF1 SIDT2 SINHCAF SLA2 SLAIN1 SLAIN2 SLC14A1 SLC15A2 SLC16A11 SLC16A12 SLC35D2 SLC39A8 SLC4A8 SLC6A16 SLC6A4 SLCO1A2 SLK SMAD6 SMAD7 SMURF2 SNAP23 SNX14 SNX18 SNX22 SNX4 SOWAHB SOX30 SPAG9 SPATS2L SPEF2 SPOPL SPRING1 SPRYD7 SRGAP2 SRMS SRSF8 SSBP2 ST6GALNAC2 ST6GALNAC5 STARD7 STEEP1 STRADA STX2 STX7 STXBP6 SUCLG2 SUDS3 SUGT1 SULT2B1 SUPT7L SVIP SYN2 SYN3 SYNE2 SYTL5 TACSTD2 TAMM41 TAPT1 TAS2R31 TATDN3 TBX15 TC2N TDRD7 TENT5B TERF2IP TES TESMIN TFEC THAP6 TJAP1 TJP2 TLK1 TMCO4 TMEM100 TMEM123 TMEM245 TMF1 TMPO TMPRSS5 TMTC1 TNR TOM1L1 TOM1L2 TOP3B TPK1 TRDMT1 TRIM40 TRMT9B TSPAN1 TSPAN12 TSPAN13 TSPAN3 TTC12 TTC33 TTC39A TTLL6 TTLL7 TUBB1 TUBD1 TUFT1 TXK U2SURP UBE3A UBL3 UEVLD UNC13B USF3 USP15 USP27X USP54 UXS1 VAMP4 VAPA VCF2 VEGFD VEZF1 VGLL4 VIPR1 VPS13A VPS36 VPS4B VSIG10 WBP2NL WDR17 WDR47 WDSUB1 WRNIP1 WWC2 XK XRN1 YAP1 YES1 YIPF6 YTHDC1 ZBTB38 ZC2HC1A ZC2HC1C ZC3H14 ZCWPW1 ZDHHC2 ZFP64 ZNF19 ZNF22 ZNF227 ZNF24 ZNF326 ZNF33A ZNF33B ZNF346 ZNF347 ZNF43 ZNF44 ZNF527 ZNF664 ZNF75D ZNF800 ZNF83 ZNF830 ZNF839 ZRANB2 ZSCAN26 ZSCAN32
